Gene lists read by software from the paper's tables and supplementary files (Rummagene). Names were converted to human gene symbols, whatever the organism studied; row order is not kept.

Genes (31): AHCY APRT ARPC3 CMPK1 CUL3 DAD1 EFHD2 EHD3 ESYT2 G6PD GLO1 HADHB HK1 HP1BP3 LRP1 PFKL PGRMC2 PLBD2 POTEJ PRKACA PSMD11 RPL28 RPS18 RPS19 RPS25 SLC25A3 SRI TAGLN TMX1 TUBB1 TUBB8
Column: Table_4.xlsx-Sheet1-gene_symbol
Caption: no. 2019-A01083-54, CNIL Data Protection Officer No. 2018_82/DEC19-553, NCT04334031 and retrieved for this study (**Supplemental Tables 1**)  Click here for additional data file

Genes (94): AHCY AP2M1 APRT ARPC3 CCT8 CD151 CMPK1 CNN2 COMMD8 CUL3 CYBRD1 CYCS DAD1 DKC1 DNM2 DTYMK EFHD2 EHD3 EIF3C EIF3L EIF4A1 EIF4B ESYT2 FARP1 FXR2 G6PD GAPDH GBA1 GCN1 GLO1 GPS1 HADHB HK1 HP1BP3 HSPE1 ILF3 IPO9 KANK2 LRP1 LRPAP1 MTA2 MYL9 MYO1D NDUFA13 NME1 PA2G4 PEF1 PFKL PFN2 PGM3 PGRMC1 PGRMC2 PLAA PLBD2 PMM2 POTEJ PRKACA PSIP1 PSMD11 PSMD2 PYCARD RPL13 RPL28 RPL35 RPL6 RPL7 RPL7A RPS10-NUDT3 RPS13 RPS18 RPS19 RPS25 SH3GLB2 SLC12A4 SLC16A1 SLC25A3 SNRNP200 SNRPA SNRPB2 SNX3 SRI SRP68 STT3B STX12 TAGLN TAGLN2 TMX1 TOMM5 TPBG TRIOBP TUBB1 TUBB6 TUBB8 UBA2
Column: Table_5.xlsx-Feuil1-gene_name
Caption: the Lille University Hospital (CHU) were prospectively collected in a declared biobank (CPP no. **2**)  Click here for additional data file

Paper: PMC9276964
